Source: Rummagene, which extracts columns of genes from supplementary tables. Genes are given as human symbols even where the study used another organism, and not in the table's order.

Genes (15): ZNF787, MON1A, TP53, CAMSAP3, FARP1, GOSR2, PSMD10, ZNF638, CCDC50, MBD3, CIRBP, VCL, TBR1, CERS5, FAM13A
Column: CTI2-10-e1330.nxml--Marker_Uniprot_ID
Caption: CRC sensitivity of the best‐performing markers ranging from 5% to 21%, with specificities of 9**3**  A panel of 16 autoantibody biomarkers and their frequency of occurrence in CRC and the non‐cancer control groupP53CERS5CIRBPZNF787FAM13ATBR1CAMSAP3VCLTCP4MBD3GOSR2FARP1ZNF638CCDC50PSMD10MON1A

Genes (461): SPTAN1, OTUB1, NUP107, SUMO1, PRPF40B, PLPPR3, SLC25A6, MBD6, ATF4, PDPN, MSTO1, CDCA4, SRI, SEMA4D, SSRP1, MON1A, PPP1R14B, PEX10, TUBA1A, ATP6V0E2, ALDOA, CTNNA2, C19orf25, NNAT, HLA-E, GSE1, MPZL1, DHX36, GRM3, EEF2, ISM2, RUVBL1, ETV5, TUBB, OLFM2, RAB11B, FBRSL1, SPECC1L, DTNBP1, RTN1, TP53, PTGES3, STIP1, FAM50A, ZNF692, ASCL1, FUS, LRRC75A, NSFL1C, RPL13, RNF166, LPL, ELOF1, MACROH2A1, RMI1, ARF1, CLVS1, OLFM1, CD2BP2, ZNF787, RPL18A, SLBP, AGPAT4, PNMA1, APBA2, FAM171A1, PCSK1N, CDC42EP4, RHBDD2, HERPUD1, MAGED4, UBE2G2, ZNF346, B2M, HSF4, FSCN1, NOC4L, HERC4, HBA1, HNRNPA1, CHCHD7, COMMD9, FNTA, CFAP20, GPBP1, CUEDC1, MRM3, RPS28, CACFD1, GALNT10, MEX3B, VPS4A, DDX5, IDH3B, PPOX, ASIC1, TIMM44, GRINA, KAT2A, ARHGAP33, DUSP8, MT-CO2, FAM32A, PRPF8, TRIM3, NGRN, NUDT21, MAFF, SKP2, TCEA2, EIF4G2, SPIN2A, SLC39A7, CORO2B, FARP1, PRKAG1, SOX12, UBE2M, FN3K, TERF2, NEUROD2, ZNF205, HMGN2, ZNF16, DOCK9, MAN1B1, PRKAB1, COA4, GOSR2, CADM1, CFL1, HSP90B1, NSG2, EMC3, TSPAN7, ACP1, RACK1, ATP13A2, RPL14, FAM13A, TBCB, SH3BP5L, ARFRP1, SRSF5, NECAB3, RPL4, NME1, ZNF629, RASL11B, CENPB, TMEM183A, CDC37, GPR21, UBR4, PCIF1, ADAMTS7, ZNF416, TBR1, SLC27A3, CENPV, OGFR, VPS13B, FHL1, ATP5F1A, LAMB1, PSMD10, MRPS24, TUBGCP2, CHMP4B, EDF1, ME3, ZKSCAN7, JUNB, TCF3, AGAP1, ECI2, AFP, CEP89, RTF1, GAP43, ATXN2L, NARF, ACTB, PTK2, AHCYL1, FAHD1, SERBP1, ZFTA, PTPN18, DNAJC11, ICA1, UBE2K, GRB2, MARCKSL1, SUB1, CLDN5, TRIM28, ATCAY, NACAD, CD24, CAPZB, CLPTM1, VCL, WIPI2, QDPR, HNRNPD, FDPS, NAT9, LSM1, SLC17A7, ZNF45, CLNS1A, DRG1, PPIA, NTN4, NXPE3, JPT1, AHSG, KLF13, PEX19, SRCAP, AKAP12, IFT38, TRIM21, DCAF13, CHMP1A, PIANP, VGLL4, CHMP4A, MCMBP, RPS2, TUBA1B, EEF1A1, PTDSS2, AAMP, HAUS1, CIRBP, TRO, PRP4K, RPLP0, EOLA1, UTP14A, SEC16A, TTL, EWSR1, CERS5, VMA22, SYT6, EPHB1, STARD7, MBD3, PFDN5, GAPDH, TPI1, CASKIN1, DCTN2, RPS14, SEC31A, CBX4, LHX1, SPP1, RRAGA, PAFAH1B3, ASAP3, DDOST, LMO3, GNPTAB, SH3BGRL3, YBX1, RPS8, FLNA, HBA2, CRMP1, PLXNB2, PARP1, ZNF358, PLOD1, CUL1, INTS1, ODC1, FBRS, ZMYND11, TOP3A, HCFC1R1, BSG, GDI1, MLLT11, BANP, METTL21A, CARHSP1, ESD, SCMH1, ACTG1, PJA1, CBLB, FAM219A, PPP5C, USP4, PITPNA, CLASRP, ZNF768, MAP4, HMGN1, ADGRB2, SBDS, RBM5, MDFI, SNX15, CRYGD, SMARCD1, ZNF814, HSPA1A, WAC, KIF5C, SCAND1, SNX22, PPP1R21, PSMC1, BRF2, SNAP29, ZNF132, ANK3, RAPGEFL1, ZNRF1, ATP5MC2, AMBRA1, CHLSN, XRCC6, RBM26, PFN2, NDUFV3, RANGAP1, MAFB, HSP90AA1, SUGP1, EEF1A2, CDCA2, RNF145, INPP5K, CKB, NAPA, PFKL, UBE2L3, STOM, CROCC, TOMM20, PSAT1, STX1A, NDUFS3, ACTN4, FKBP4, KLHDC2, GPR153, RPS3A, STUB1, INTS4, UCK2, RPL5, RPL37A, AVEN, ARF3, GPX4, SLC38A3, MST1, YWHAE, REEP2, TRAP1, ZC3H10, EEF1B2, YPEL3, GNB1, WASF1, SUPT5H, ISYNA1, SPTBN1, LSM14B, DOK5, FGFR3, EIF1AD, DMAP1, ZNF638, EFS, MDH2, TTC19, ZNF229, RNF25, EIF4A1, STMN4, ENTR1, PACC1, NDUFS2, RPL10, MAZ, ZNF181, PLCE1, TRIP11, HMGB1, GPSM1, SIGMAR1, ZNF700, ZNF71, EXT1, TUBB2B, DPCD, HP1BP3, EIF3C, JUND, CDK11A, ARPP19, TMEM98, KLHDC3, PIK3IP1, TRIM46, ALB, CCDC112, MAD2L2, SREBF1, C8orf33, CBX1, CAMKV, POLE3, FOLH1, NEIL1, ATN1, GPATCH1, TRIM24, PCDHGC5, SDCCAG8, CUX1, PEA15, SRP68, DEK, INF2, SLC12A7, PTPRE, WDR81, DGKQ, BCAM, THAP10, EZR, HNRNPDL, PANK2, RNF181, NEUROG1, NUBP2, FAM234A, FAM153A, CAMSAP3, SND1, PSMD14, TRIM33, FXYD6, ZNF792, TERF2IP, ADAT2, MEAF6, SLC4A1, KPNB1, ADGRB1, NOP53, CPNE1
Column: CTI2-10-e1330-s001.docx-0-Protein_ID
Caption: in those two groups, we conducted a 5‐year Kaplan–Meier analysis (Figure 4, Supplementary figures **1**)  Click here for additional data file

Paper: PMC8473921
